Paper: PMC5325354 (part 2 of 2)
Source: Rummagene, which extracts columns of genes from supplementary tables. Genes are given as human symbols even where the study used another organism, and not in the table's order.

Column: oncotarget-07-63166-s006.xls-regression_vs_normal_down-Unnamed_6
Caption: As for differentially expressed RNAs, there were 2,208 mRNAs (36.35%, **Supplementary Table S5**)
Genes (756): TMPRSS2, EID2B, SETD6, KEAP1, PRNP, PRR20B, ORMDL1, NFIA, SZT2, EPN2, RAB9B, FAM124A, SRSF7, TMEM44, RXRA, ZDHHC13, COMTD1, WDR87, MYL6, GASK1A, FHIP2A, CNGA1, CAPN5, RPL35, EHHADH, REG3G, LSS, CD248, IFNA14, PSMC5, PPA1, DLG4, TAGLN, PPP2R1B, PLXNB2, LCOR, NCOR2, NACA2, APTX, CADM3, METTL26, SNX10, TMEM132D, UQCRH, RUFY2, SCO2, PDZK1IP1, ATP5PD, PRR5, STING1, MAD1L1, HHIP, MYLK, FOLR3, CUL7, RNF14, BRD9, RASSF7, ANTXR1, EPHA10, RPAP3, CAPRIN1, NUP62, PARVG, PEG10, GLRX2, GABRG2, GABRB3, SRI, GCK, FBRS, CKB, EFCAB5, NFKBIB, YWHAH, MARK3, S100A16, RNF38, KIAA0319, SULT1A2, ZNF580, DISC1, KCNK16, CDKN1A, JAK1, CYBC1, STOX1, NLE1, CPT1B, AQP1, ABCC10, FBXW8, HDAC9, DEFB119, STXBP5, ZNF385B, IL27RA, CD24, BCAR1, ASPA, PRR5-ARHGAP8, CHD5, PHOSPHO1, ZNF324B, NDRG4, KRT19, SKIC3, RNF41, SOD3, PTCH2, COL18A1, GRN, CCN1, QRICH1, CDR2L, BOK, CYTL1, CD164L2, DPP8, SULT1C2, SLC16A2, SLC25A22, LOXL2, SLC6A20, CCDC170, SPRED1, TOX2, REG4, NME4, PRPH, CHRM2, SHISA6, KRT31, EME2, RAB5C, B4GALNT2, AURKC, TIMD4, NFATC2IP, MIDN, ZNF629, HYAL1, LIG4, SLC7A6, LRRC10B, LAPTM4B, DAG1, CYS1, SUMO1, CDKN2D, ALLC, NDUFS6, TCEANC, OGG1, TMEM230, DNAJC12, RPS13, FZR1, USP31, EDF1, RPL32, GJC1, ATXN10, RNPS1, ADSS1, RTL9, SSX2IP, SP1, DEK, CATSPERB, PGRMC2, SUCLA2, STC2, LRRC61, NAXE, CBX6, LMTK3, CLU, PES1, C2CD4C, POU5F1, OSMR, IL15RA, PABPC4, SMIM29, FPGS, FAM3C, ACTR3, MPRIP, TLR2, GLTPD2, FTHL17, DCBLD2, OR9G9, KLF10, UBE2C, ETS1, TCEAL1, ZSCAN18, GUCY1A1, KCTD6, SLA2, SUOX, BIN1, UBA3, HINFP, FABP9, NR1I2, ADM, ETF1, CRH, MIMS1, TPBG, NFKBIA, NEXN, ACTN1, TENT4B, TUBB3, ACTB, MEOX2, SIX3, LY6G6F, NGDN, HRH2, FOLR1, ADIRF, GGT6, NHSL3, SYTL4, CPNE1, SPATS2L, DEDD, WNT2B, SLF2, PIGT, TACC1, TRAPPC5, FOSB, KRT8, MYOD1, FXYD3, ATP13A2, RUNX3, FXYD4, MANBAL, UBA1, TUFT1, MYH2, CDKL5, KANSL3, ZNF8, KRTAP19-2, AGRN, SYNJ1, APEX2, SENP8, MRPL4, COL3A1, FAU, IRAG1, KCTD1, VWA5A, AMDHD2, MFAP2, AHNAK, FMNL3, PFKFB2, RAB6B, P2RY2, SDF2L1, CUL4B, ZAN, PEX5, EFNB2, NDUFV1, CXCL2, HSF4, FBXO32, CMIP, CTIF, SERPINB8, TOP2B, TTLL10, ADAMTS15, SLC17A7, ASB2, IL1RAP, PRPS1L1, PRPS2, COL4A3, PBX3, PORCN, SPN, EDNRA, TRPM2, PFKFB3, PCDHB7, CSNK1A1L, DOK4, DEDD2, GPR155, IFTAP, EDN2, RBM24, CER1, POLE3, C1QTNF1, TBCCD1, SPNS3, PER1, AQP8, ADAM9, DYNC2LI1, PRSS23, CHP2, SLC25A11, ARHGEF1, MRPL51, ALS2CL, RBFOX2, MCAM, OR1M1, UCHL1, RAI2, VAX2, STMN1, IGFALS, HNRNPK, AIF1L, TMCO1, CBFA2T2, SACK1H, FNDC3B, SMAGP, SYBU, TBC1D10A, MLNR, ATOSB, SLC24A4, RNF213, ZNF3, GCAT, LYPLA1, GREB1, PCBP4, SLC16A3, MICAL3, RETREG2, MMP2, TMEM263, GPBAR1, VCL, HAVCR1, BTC, SPRR2F, GAMT, FAIM, COL5A3, PDHA2, TMEM219, DIPK1B, ZMAT5, MGST1, EVI5L, CDON, ISM2, KRT75, SMARCA4, PSMA6, SLCO1C1, ATP6V1H, INKA1, TDRP, NIPAL3, STAC, ADRA1A, ULBP3, DYSF, PABIR3, MYD88, FGF13, ZNF226, LGMN, CORO2A, ATP11C, SNU13, CCN5, ADRB2, IL37, TRIM34, TRIM2, SLC22A17, FASTKD4, GIPC1, CHN2, AIRE, BST2, TAC3, DYRK2, IRX2, OR7A5, PEBP1, HELB, SEC14L1, PDLIM5, FHL2, RAD51, JDP2, MESD, ARHGEF35, TNFSF11, FUT6, HNRNPA2B1, EGFR, SLC43A3, ZBTB26, RAB18, SLC10A3, ADAMTS1, PAFAH1B3, POLR3C, BCLAF3, FOXC1, INTS12, TPD52L1, TSPYL4, TRAPPC10, SPP1, WDR70, PDX1, NLGN4Y, USP8, NLGN4X, CDKN2C, PTOV1, HDHD5, PON2, CRIP2, ZPLD1, ARPC3, OAS2, LAMC1, SF1, CTSB, SNORC, ATG4A, KCNN4, C14orf39, DNAJB5, STRIP1, KRT7, CNTLN, OSGEPL1, TNXB, ATP1A1, MORN4, CHADL, CCDC9B, SLIRP, F2RL1, E2F3, PSME4, ST6GALNAC6, PARP16, TPCN1, PHLDB2, NIPBL, EGFL7, PILRB, RPS8, TGFB1I1, ACHE, MEST, TAPBP, DCAF11, ATG9A, DMBT1, ETFA, GPSM1, TINF2, EIF2AK2, REN, PODXL, POGZ, PRND, ERLIN1, TEX35, HAND1, ACTL6A, CNTRL, GPR108, IP6K3, CXorf66, LGALS7B, CAVIN4, SRMS, GRIPAP1, GFI1, KLF8, RIBC1, EPHX4, USP20, CCT3, RARRES1, CCDC178, ISLR2, GIT1, TRIM36, SF3B5, WDR83, CCNE2, LY6H, CLDN4, SC5D, LGALS7, EFHC1, STOM, RBM28, ATP5ME, CCDC30, KCNAB1, PCLO, MTUS2, SPHK1, ART4, RASD1, CSRP2, SNUPN, RPS21, H3-3B, CDC7, CTBP2, PNMA8A, TSPAN4, XRCC4, ARID4A, PTPN20, JPT1, VRK2, NKAIN2, RPS24, KBTBD11, INO80E, TNF, TMIGD1, PCNP, CSF2RA, NYAP1, OTUD4, SLFNL1, CD1B, XRCC5, RBBP5, MARVELD3, NEK6, GFRA1, KREMEN2, KRTAP10-8, MPDU1, MT1G, LYSET, CDK10, GNG13, CDYL, GNE, G3BP2, PLCB4, WIPF2, PPP6R3, TKFC, UBAP1, ANXA11, DEFA6, PPP2CB, BLVRB, PDP1, GLIPR1, KRT86, PGLYRP4, PAM, PTCD3, GAGE10, INSL3, RABGAP1L, TMEM253, NRG1, GSDME, TMEM132A, SLC29A4, GK2, FCAMR, HTATIP2, CASP2, POLR3D, SPINT2, MAFK, RSPH10B2, RELT, CACNA1S, HTR7, CD93, PLAGL1, ANKRD50, CLIC1, FADS2, ACP5, RPL4, C10orf71, EGR2, BTNL3, CHD3, MTHFSD, ROR1, ILDR2, BTBD3, ADAR, GRK1, MED9, SBNO1, FOXI2, SCAND1, DEF8, SLC35E2B, MTPAP, ATP6V0A4, CAMKK2, ABTB3, NINJ1, SYT13, NFKBIZ, PRR5L, RAB14, RPS10, ANAPC11, NGEF, CXCL1, NEIL2, DIPK2B, PICALM, TIPARP, AZIN1, BCAS4, SIPA1, RBP4, DAOA, YIPF4, YTHDF2, CD46, MKKS, PRRT1, TKT, SNX6, MROH1, SYNGR1, NDUFS5, SYNPO2, ADORA2B, NECTIN2, ATP8B3, MYH9, ZNF84, STUB1, TUBB6, KCNK5, SLC23A3, TPD52, FAHD1, SKAP1, ZNF334, GIGYF2, EHBP1, GNAZ, ZNF135, PLB1, BCAP29, TEX11, FGFR1, TBX22, GTF2H2C_2, ZFHX3, OTOA, IGFN1, HPR, TMEM177, PYGO2, SSPN, TAF12, PSMC6, SAR1B, RRAD, NPEPPS, SH2B1, KIFC3, SLC36A3, RALYL, ELP1, PRDM2, PRRT2, INPP4A, HNRNPL, P4HTM, EPHB2, ARPC2, FKBPL, ZHX1, RETNLB, SLC35B3, STAP2, KRTAP4-2, MYH13, ITGB1, APOD, BORCS6, SMAD1, SETDB1, PRMT3, BPGM, FBLN1, CSNK2A1, SERPINA1, OR4A16, MUC1, ARF5, SLC25A29, RDH13, EFNB1, SCOC, PLBD2, ADD2, SST, OR51A2, ZFAND5, MTHFD2L, ASRGL1, HERPUD1, OR6K2, C1QBP, ARRB1, CCDC85B, CD80, COQ9, TSSC4, TPM1, TOM1L1, ABCC4, OR5D16, SWT1, C2CD4A, GPX4, OR5AS1, GSTT1, KRT20, MAZ, COL4A1, FGFR4, TSLIG3B

Column: oncotarget-07-63166-s005.xls-All_Targets_Value_-_CircRNAs-Unnamed_40
Caption: (5.34%, Supplementary Table S2), 18,995 LncRNAs (49.23%, Supplementary Table S3) and 2,894 circRNAs (7.5%, **Supplementary Table S4**)
Genes (1851): CLNS1A, HPS4, MVB12B, RHOT1, GINS1, ZBTB8A, CD99L2, CHAF1A, VAPA, ATE1, EXOSC1, LDAH, PDE7B, CARHSP1, SNED1, IPCEF1, PLCE1, CSRP1, LBR, NDUFS3, RANBP10, RPL13, WWOX, PARL, SENP5, CCDC57, MCTP2, HSDL2, TBC1D23, HDAC6, EXOC6, DENND3, AFF1, KIF18A, ZBTB25, PTPRF, STK40, SATB2, ZNF74, PGPEP1, ABL2, SRCAP, ZFAT, TECPR2, PRELID3A, LMO1, GAPDH, PATL1, CACTIN, AGK, GPBP1L1, TNKS, USP15, UGGT2, ADCY1, FAM53B, THEMIS2, MARCHF6, ITGA3, VCL, HAUS4, ZMIZ1, TOX2, INPP5D, CANX, PLEKHM1, CIZ1, EML2, ANAPC7, KLF13, CYP24A1, CAP2, PTP4A2, ARIH1, ARL6IP1, TAF1D, DUS2, ARID1B, GMEB1, VIRMA, ACP6, IFI30, RUNX1, COG2, POGZ, PRKCI, PI4KA, USP32, PPIL2, NSD2, DOCK1, ZNF169, RNF10, PDE8A, KLHDC10, TMTC1, CARF, UBA2, OGG1, SLF1, WTIP, PACS2, HIVEP3, NARF, CBFA2T2, DENND1B, TMEM181, LPAR1, TIAM2, DTL, SLC35D2, MYH9, SCIMP, WDR27, ANAPC2, CTNNA2, ME3, BORCS8-MEF2B, GEMIN5, TMEM63A, RPL7A, RAF1, BFAR, NNT, AFAP1, BCAT1, DENND1A, RAB43, STARD10, KIF22, PHF13, RPN2, SNTB2, OGA, RCBTB2, ARMC9, SGMS1, JPT1, XPR1, DCLRE1B, BRF1, ZFYVE27, PHF14, G6PC3, LAMP1, GPT2, HAUS6, BICRAL, MC1R, MED13, ZFAND6, GRHPR, EXOC4, DYNC2H1, RPTOR, RUSC2, MAP4K1, ZNF621, TMEM184B, ASPHD1, NUP214, ADAMTS6, DBNL, ELF4, DDX49, POLE, LTBP1, CSNK1G3, PCSK5, VDAC2, RBPMS, ETFA, ZNF462, SNX5, PTDSS1, CEP104, AHSA1, RPS6KA2, KAT6A, PIK3C3, PLTP, LMF2, BRCA1, MED1, ATP1A3, HNRNPM, CC2D1A, LATS1, NAV3, AGAP1, ADPGK, TCF4, SCN8A, HGD, SLC66A2, ERN1, DMXL2, TMEM245, STXBP6, TROAP, ZNF559, TPX2, SKI, ETNK1, BTBD7, BCL7A, UBAP2, KAT6B, HOOK3, TM7SF3, GCLM, RRP12, GSR, NUP160, ATF6, GPBP1, ATP11B, SDHC, DOCK2, AK2, CRPPA, ZNF639, HERC2, ZC3H7A, TSPAN4, COQ2, PRKCB, VDAC1, PAN3, FADS1, RAB40C, SPG21, ZMYM2, NINL, SOBP, ARHGAP12, SLC45A4, BTBD9, USP14, NMRAL1, PPP2R2D, NAA25, GORAB, STT3A, CCSER2, VWA8, TRUB2, GRM4, SPIN1, USP1, NPLOC4, RBM5, SUSD1, SYPL1, AFF3, SETBP1, DRC4, LRCH3, CS, CYFIP1, LRRK1, MCM3, PPP6R1, MRPL35, SMG1, HIRA, ZYG11A, TRPV2, MCUB, RFX3, SCFD1, WDR4, NEDD9, UBE2D2, THAP4, PDSS1, ANKRD12, DLGAP1, DHDDS, REPS1, RAB5IF, CSNK1G1, TSEN2, GCLC, PRMT5, UBE2R2, GNG7, GLI1, MRRF, PACS1, RABGGTB, ASH2L, RPS4X, CPNE1, ADAMTS17, CNTNAP3, PTPN13, CNN2, ARPC1B, SEMA6A, SLC8B1, TMEM120B, MSI2, A2ML1, LRRC8A, RGS3, PLCG2, BSCL2, SETDB1, HMGN2, SPI1, NCR1, AFG3L2, RNF138, SUSD6, CSRNP2, DNAJC3, RNPEP, SLC35D4, TPCN1, AKAP10, USP11, ZNF510, DNMBP, AARSD1, KMT2C, GPHN, MYO10, PPP6R3, CCND3, STON2, WDR37, SPECC1, SCRIB, VPS33B, ZNF276, DYM, ARSL, RABL2B, NUP43, ARID3B, WDPCP, CARM1, PDLIM5, MACC1, FAM114A2, TCF25, ARHGAP17, ETS1, GABRE, SHROOM3, PIP5K1A, DGCR8, HMGCL, UBQLN1, PRRX1, PREX1, TBX18, DUSP3, SEC14L1, CHFR, RPS6KA1, EXTL3, NCOA6, UBE4B, BCAS3, CAMKMT, BLTP3A, SAP130, CABIN1, FXR1, DAGLB, TRPM7, SETD5, NUP54, AP1M1, NUDT9, FBXW9, LRIG1, GCFC2, DIDO1, C6orf132, METTL3, STXBP5, DPH7, ADIPOR2, METAP2, NIPSNAP2, ZNF451, NT5C3B, FRMPD3, SLC25A15, PGAP3, PFKP, FOXRED1, SND1, SFMBT1, G3BP1, USP22, GDI2, SH3PXD2A, EWSR1, PIMREG, TMEM91, PRRC2B, ARL6IP6, ARHGEF9, ITGAL, GTF3C5, G6PD, CLEC17A, CAPG, FUBP3, ZNF398, TRAF3, COG6, MAPKAPK5, OSBPL9, SLC11A2, TJAP1, STX18, TAB2, NTN4, NUP153, NQO2, ACTR2, FBXO31, FBXW8, STAC, TGIF2, NID2, CDC5L, ARL13B, GARIN1A, RNPS1, INSR, IRAG2, ACSF3, VMP1, AARS1, MAPK14, PDIA5, DHX34, NQO1, IPO9, MAT2B, GOLGA1, DDX6, PSMD5, SLC33A1, CARMIL1, MTMR3, ANKRD42, UCK2, ANKRD17, TOP6BL, FLI1, PAPPA, TPRA1, GATAD2A, SEC31A, PPM1D, ABHD12, CACNA1E, QSER1, LRP11, ZNF236, ZP3, NAIP, PIGB, VAC14, PRKDC, LHPP, NOLC1, TNRC6A, TRIO, NOL12, IGF2BP2, NEK4, DHCR24, ABL1, KCNQ5, FOXN3, GLIS3, TULP4, USP54, RDH11, ATXN2, GPI, ABHD3, EXT2, ZNF606, OGDH, CD44, CAPNS1, TNFRSF19, ZC3H4, HEATR5A, OTUD7A, GUCY1A2, QRICH1, DLC1, GLIS2, NHS, TRERF1, GGT7, STAT3, MAP4, ST6GALNAC3, MGAT5B, HP1BP3, ZNF292, GUSB, ANKRD36, PTGES2, ZFHX3, STK3, RPA2, SHKBP1, ATF1, TPM4, AMOTL1, ZNF354B, SMARCC1, FAM107B, SLC25A13, DNAAF5, STIM1, MTR, RTEL1, PARP8, DHRS3, SANBR, DACH1, ABCA13, RPS6KB1, CPT1A, PSD3, WASF2, USP43, PHF12, NAV1, LARP1B, AGO1, PLEKHG1, ARMC8, FBXL5, CECR2, PCNX1, CRCP, CEP95, NECTIN3, HINFP, THSD4, INO80C, CNOT7, AFTPH, ZKSCAN1, USP9Y, KIAA0232, ITGB8, LITAF, RERE, IGF2BP1, GALNT17, LRRK2, SYT6, WSB2, RSF1, BCR, HOMER1, SSH2, RPL18A, NCEH1, ZNF418, PCNX2, DENND5B, PSME3, BLNK, CDC42BPA, DOCK11, SEC23A, QTGAL, LRRFIP2, CD37, WAPL, HPS5, TRPC4AP, SNRPN, EZH2, ANAPC5, IARS1, TRAPPC9, MTNAP1, THOC2, ASAP1, AGFG1, RNF217, SLC9D1, PKNOX1, CELF1, TMEM209, RPH3AL, CDC25A, CEP85, TMX1, MYBBP1A, BRWD1, DROSHA, CPEB3, COPG1, ZC3H7B, CERS5, MYH14, ZNF652, LRP5, RNF111, SCNN1A, CCAR1, TIMM23, UBE2I, AXIN1, PHYKPL, POC5, PCCA, TTC13, CTTN, TNK2, RAD54L2, RMC1, NUP107, DNAH14, ANKFY1, EFEMP1, PICALM, HSPA12A, GABPB1, ERI3, RNF121, ENGASE, EIF3I, CAP1, RPS21, SPG7, JCAD, SCNM1, ZFR, PEDS1, DRAM1, DIAPH1, ASXL1, SEPTIN10, UBE2Q2, EEF2K, SUCLG2, DAPK1, HGS, FOXP1, GRIK5, MLH3, SMAD2, PTPN12, PTPDC1, ATXN7, ATAD2B, POLI, GPATCH2L, GGNBP2, OLFM1, LSR, MCU, LARP7, TMEM131L, MTOR, TRRAP, BLM, DHTKD1, CLASP2, KANSL1, HERC6, MTO1, KIF18B, FAM169A, RPL5, RBM19, ZEB1, C1orf198, SLC25A43, LAPTM4B, PSAT1, NRDC, TBC1D19, RAPGEF1, HM13, PLOD1, UBE2L3, YPEL1, TCOF1, ZCCHC4, MTHFD1, SLC25A25, EDC3, TM4SF19, TMEM65, YWHAZ, ATXN1, ADGRA3, TNRC6C, HDAC4, CLTCL1, NUP62CL, MYO1C, LHFPL2, CRLF3, TSPAN14, YME1L1, LPCAT1, TUBGCP4, LMBR1, MEF2C, BBS1, ZNF646, IL20RB, RAB2A, TANK, BMP2K, GSPT1, CLIP1, CCT2, PIP4K2A, RPS15, ATRNL1, AHI1, ZKSCAN2, CLN3, ADGRD1, MBTPS2, MMS19, SNX20, SLC7A6, RABGGTA, FRYL, PWP2, NBAS, MARCHF1, ZNF268, CDC14B, SEL1L3, SLC39A8, MOCOS, BRD9, TPST2, STAT5B, PARP12, ZRANB1, LSM14A, SLC38A10, SMG5, BACE2, VWCE, NPHP4, CNTROB, ARPC1A, RSU1, ZBTB35, PPP1R12A, KIF26B, ARHGEF4, LRBA, TJP1, SLIT3, SCMH1, MARK2, SIN3A, LETMD1, LRRC49, SPAG5, MBNL3, NRG1, TXN2, PIGP, UPF2, ZFHX4, RPLP0, RBM23, TYMS, NASP, DCAF6, PRKG1, SETD2, ZNF81, PDS5B, POLR3E, CHCHD3, ANKHD1, MEIS3, SEMA4B, GLS, TCF7L2, ATXN10, UXS1, SLCO5A1, BABAM2, CDKAL1, PHACTR4, NRF1, C2CD2, PRKCA, EIF3L, CYP20A1, AGO2, EPHX2, PIKFYVE, LONP1, MINK1, PTBP1, WDR33, ARHGEF12, TEP1, YAP1, INTS1, SCAF8, ASXL2, TMCC2, FBXO34, ANXA4, DNMT3B, NEK7, VPS13D, FBN2, RAD23B, NUP98, CASC3, UBE3C, ZDHHC7, TMEM164, RASAL2, ZZEF1, NID1, SCAP, PTPN4, MYO19, SFT2D2, APP, LARS2, KEAP1, NEK9, COA1, VASH2, DDX31, ABHD6, RREB1, ZNF410, BUB1B, ACY1, WASHC4, ATP2A1, EXOC1, KLHL8, SPAG9, SHQ1, FAT1, PLEKHA2, NISCH, ZCCHC14, PABPC1, ELP6, KANSL1L, VPS37A, NLRC5, EPHA2, SS18, MGA, MYLK, MPRIP, OSBPL1A, TBCK, BMPR2, CSE1L, ADAR, TYK2, TRIM35, SLC43A1, EYA3, MCF2L2, SLMAP, PGLS, ZC3HAV1, ZCCHC2, TET2, SMG6, NOP53, RNF114, BARD1, RBM27, PIAS1, RAB11FIP1, EZR, MAGI3, SEPHS1, SYMPK, PPP1R12C, STAMBP, SLC3A2, NDUFA10, POPDC1, TAF12, PHACTR2, DSTYK, MLLT10, GDPD5, RYR1, RAB35, ARPC2, FGD1, UNC79, OCA2, EIF2AK4, CIB2, HACE1, DIS3L2, INTS3, TFRC, ADGRE1, ANXA7, SPATA13, PDPK1, ME2, ETV6, PKM, LIG1, YTHDF1, SOX13, MDM2, USP36, ATP2A2, ATP9B, HAPSTR1, ALG8, FOXK2, ATF7IP, EARS2, MEMO1, PITPNA, SPPL3, XXYLT1, DENND5A, XPO6, UBR4, ATP2B4, PALD1, RARS2, RNF38, PPP1R13L, EXOC7, PIGN, PSEN2, GRHL2, ASH1L, TMEM87A, PRDM4, TBCD, EIF4B, FANCD2, ANXA2, TATDN3, BBS9, SARS2, ANKRD11, U2AF2, RRBP1, POLA2, ACACA, BZW2, KDM1B, RPL29, FBXL4, PLCB1, RNFT2, PTPRM, RSL1D1, NPRL3, TTC38, GRB10, RBMS3, ST6GAL2, ARHGEF10L, EVC2, NARS2, NOMO3, AP4M1, PDGFRA, ANKS3, DMC1, HIPK3, CNOT9, WDR41, HIBADH, EBF1, PIP5K1C, TRAPPC10, KLHL20, NOX4, KDM2A, AKAP8L, NLGN4X, DDX17, ASPSCR1, SLC1A4, LDB2, LMF1, BICD2, ATP9A, RIPOR1, WSB1, NPM1, LILRA5, ZNF148, RANGAP1, TSG101, MYBL2, FAF1, FIP1L1, VDAC3, MRPL4, DCAF17, ITPR3, ABCC1, DHRSX, LRIG2, DHX33, AMBRA1, PRDX3, GABPA, SMPDL3B, TRPC1, DENND2B, UNK, EPHB4, ANKLE2, PCM1, RCL1, NADSYN1, CNPY3, ADK, GBP3, UQCC1, GLG1, IBTK, FAM124A, DENND4A, RNF216, NPEPPS, AOPEP, ATL2, DYNC2I1, GFPT1, SLC39A10, ADAMTSL5, WWC3, KIF13A, SOAT1, ZFAND3, MPPED2, IST1, HDAC11, SMARCAL1, TTC7B, SYTL3, TP63, ABCC3, PTPA, SIPA1L3, CLK1, ARHGAP21, LDLR, MNMIP1, GK5, TMEM230, EIF2B3, TPTE2, DPP3, GRAMD1B, PAPSS1, MAP3K5, CAMSAP1, PTPRA, P2RX4, ANKRD27, CHD7, MSH3, ESCO1, APBB2, ARMH3, PTK2, IL4R, TANGO6, ATP6V1E1, HDAC5, SPIDR, LNPEP, IFNGR2, GLB1, PRRC2C, KDM3B, RPS8, POM121C, DDX21, SMAD7, SLC37A3, PPP2R3B, GOLGA4, PSMF1, ANKRD52, UBA7, GMPS, TLE1, FANCA, COL26A1, DPP8, CUL4A, AGAP5, FASTKD1, NFATC2IP, ATP5PD, LPXN, HECTD1, ETFRF1, MAP4K5, FBF1, TNPO3, USP48, MAPKBP1, GLT1D1, LONP2, PC, SUGP1, PIAS2, RSPRY1, KIAA0319L, PTBP3, SGPP2, AGO3, COL1A1, MFSD12, PCBP2, ARF3, NDUFB2, IFFO1, ACER3, MYO9B, PASK, DNAJC6, NFATC2, SEC24A, RHOBTB3, CFLAR, ILKAP, TAOK1, SLC22A23, TTC39C, PARD3B, MLXIP, TRAM2, RASA4, MAP4K3, TENT2, BMAL2, UBXN7, EEIG1, CD276, GLI3, HIP1, USP33, DDX11, TMEM106B, TANC2, POMZP3, CRISPLD2, UBE3D, ATG7, NTRK3, TMEM260, UBA1, RUNX2, ENO1, WDR59, GNB1, MCOLN2, FCHO2, BUD23, TTC7A, TRIP13, SFXN5, H2AZ2, ELP2, GABRB3, PHC1, UBAC2, MAPKAPK3, R3HCC1L, NUP88, RAVER2, EIF3B, ZNF707, TARS2, NUP155, SIRT7, ASL, DNA2, ROBO1, RARB, MCM10, TBC1D4, ATM, HTR7, SIM1, MARK4, SLC31A1, ZFX, SERINC2, PXYLP1, AFF4, PCSK6, HECW2, LPP, IDS, ABHD2, PTGR1, FBL, ROR1, NBEA, NSUN2, ICMT, PSEN1, CELSR1, ECE1, AP1G1, DERL1, ATP1B3, B3GALNT2, PITPNB, AP3S2, SUN1, FHIP2B, SNX19, LIG3, ELF1, SLC7A2, PSMB5, CRIM1, PRB4, SNRK, ASAP2, SERPINE2, RANBP1, FANCL, CAPZA1, LEPROTL1, CDC27, PEX6, UFD1, SPTAN1, UIMC1, AP2A2, DHX8, ZNF618, FBXO42, RGS10, OBSCN, JADE1, ABCC4, BTBD10, CEP97, ESYT2, PGS1, ARID1A, KAT7, ZNF124, CCNY, UBE2G1, SUPV3L1, HAGH, ARL15, CTPS1, PRKAR1B, BMP1, STIL, WDFY3, CAPN2, RTN4, FCSK, BRWD3, SPG11, GADD45A, MRPS5, USP10, SNX27, SMURF2, SLC35F2, MCFD2, RNF19B, SLC23A2, SMYD3, RANBP9, CCDC124, GPR161, POLR3C, MID2, MAPKAP1, XPO1, TLK2, SMAD6, UBXN4, GSK3B, PDE4D, NXN, GTF2I, MPHOSPH8, SATB1, RASSF8, NCOR1, EDEM2, SALL4, FRAS1, PARN, DCTD, MTFR1, TOLLIP, TTL, ZNF407, EIF6, ZNF516, DONSON, UTP4, PIPOX, BANP, TADA2A, FCHO1, SAMD11, TLE3, PPA2, NOL6, MTHFD1L, PPP3CB, CTDSPL2, NFX1, ANKRD44, RFWD3, MTHFD2L, CNOT6L, MAPK1, BNC2, L3MBTL2, ACOT9, SLC30A6, ST3GAL3, EEF1AKMT1, EPB41L5, RBM33, NAGPA, UBAP2L, ATAD2, SLC29A2, SPARC, USHBP1, CHD9, C19orf18, OCRL, CPT1C, RBFOX1, ZNF142, SLC19A1, USP7, PCMT1, PTPRG, KLHL24, CDIN1, OGFOD3, SIK3, FBXW11, VPS36, FBXO9, NFATC3, KLHDC4, UGGT1, REXO4, IQSEC1, CREB3L2, TTLL5, CDC42, MFNG, TNFRSF11A, FBN3, RTN4IP1, MCM5, ARAP1, SUZ12, LTBP4, SLC71A2, E2F1, UBE2F, YWHAE, MCTP1, MTRF1, IPO11, GLE1, LRP6, FADS2, AIG1, FAM13B, VGLL4, CES2, TSC2, TMCC1, DLG5, ZDHHC4, RASGRF2, TENT4A, TP53I11, LARP4, FLOT2, UBL5, ZMYM4, STX1A, CHN1, ADGRL2, UBP1, RAN, PRKCSH, GON4L, MAP4K2, ACVRL1, SLC36A1, PER2, FARP2, SLC1A5, PLPP4, SKA3, TMEM59, EIF3H, RHBDD1, SDF4, LGMN, MBNL1, MIB1, NOL10, ARCN1, SLC20A2, PLEKHM2, PDXK, RBBP8, GMDS, MAPK4, EPS15L1, CBFB, COMT, NLK, FOXO3, KIF1B, KHDC4, FLNC, NAA60, DDI2, ZNF532, DYRK1A, KATNIP, RTN3, PPA1, FABP6, TBC1D12, PIK3R3, ACTR3, SNAPC4, SLBP, KDM5A, CLASP1, METTL9, BCAR3, METTL15, COMMD7, SLC30A7, KIF17, NSD1, CTNNBIP1, TAF1, RTKN, RPS19, RNF41, SEC14L6, BABAM1, CERS6, SEPSECS, IPO7, INTS12, FTO, HECW1, EXOSC10, BCLAF1, FNBP4, SLC10A1, CRAT, NFIC, NEK6, ADAMTS19, NOL9, ZNF608, YEATS2, TNS3, PSMD14, TSLIG1, DCUN1D4, RELN, UQCRC2, MTA3, SNX11, DEPDC1B, ATIC, TTBK2, EIF4G3, VPS39, EMC1, TM9SF2, SMARCA2, RASA3, SLC16A1, CDS2, MFN2, CCS, RFX2, DCAF1, FDXR, PLCD3, EHMT1, FKBP8, CDK14, BCL11B, RELB, RPL27A, ITGB6, MTCL2, DAZAP1, WIPI2, ALDH7A1, PLEC, LRRC61, FGFR1, SELENOI, UBE2J2, FASTK, SLC15A4, NVL, PPP4R1, ZCCHC17, WDR75, ARPIN-AP3S2, MKNK1, USP45, AP1B1, EPS15, TAF15, ALDH1A2, WRNIP1, IL21R, TBC1D22A, CLVS1, PDE5A, ACSL3, SSBP3, DNAJB6, CLK2, NDRG3, L3MBTL4, RFC2, PAK1, IFT46, PCMTD1, SLC25A16, NFATC1, TSNARE1, LIMK2, SCAF4, TNS2, ZDHHC5, RB1CC1, VIPR1, RAB3GAP1, GALNT14, RNF13, MFSD2A, MEIS1, VPS13B, AXL, PIF1, MFSD8, PIEZO2, VPS35L, TMTC2, RPL23A, CAST, ATP13A1, AP3B1, PLXND1, PDPR, KAT2A, SEC24B, KCNH1, PUS7, C6orf136, NCOA3, PPFIA1, ERGIC1, CHD1L, RNF24, VASP, MED24, RBL2, CASP9, TRIM24, EP300, AHCY, CCDC91, DLG1, LCOR, HADHA, ERCC2, FLNB, MAPK9, RPS27L, FBXW4, MYT1L, TTC31, ADAMTS9, INPP4B, PCGF6, SFMBT2, QDPR, CYP26B1, PHLPP1, COP1, DOCK6, ZNF521, SYCP2L, TNPO1, TMEM116, BRAF, ANO5, TTC17, AKT3, TCF12, GMIP, TRIP12, SMPD4, CTIF, NDST1, CLIP2, NCAPD3, ZBTB46, YBX1, THADA, WIPF2, ANK2, GAPVD1, POLR3H, MAST2, CACNG7, FAM120B, ATP2A3, FCHSD2, ALDH1L1, TOM1L1, HOMER3, EIF4A2, FAM135A, SS18L1, OAZ1, DCAF8, DNAAF9, ATP6V0A1, PCYT2, SLC9A1, TMEM165, BBS4, TBC1D3, RPL13A, CTCF, PODXL, MFSD11, DIAPH3, HERC5, PPP2R5C, EHD2, CACHD1, DNMT1, PRDM5, RBM41, FAM120A, ADAMTS14, PTAR1, AACS, DUSP22, PPP3CC, PLEKHG4B, MAST1, ADGRB3, ARVCF, KLF12, MGLL, IL6R, TM2D1, CASK, EMC3, KDM4B, TRMT2B, PUM1, CLPX, ITGA1, TNPO2, XPO5, EML5, LPIN1, LIN52, TMOD3, BAIAP2, AKT2, VSIG10, DCLK2, NR2C2, HADHB, PITRM1, ANKHD1-EIF4EBP3, BACH2, ZNF512, B4GALT6, THBS1, SCARB1, ERBB2, TRA2B, HAUS1, MVP, TMEM259, FBLN1, PSMC2, HERC4, MAML3, VPS13C, MAP3K4, RPL9, CDC123, SENP6, GBF1, VWA5A, ZNF12, FOCAD, NUP50, SCUBE3, RACK1, PHF20, EML4, MRTFA, UNC13C, CREB5, SLC38A1, CSNK1E, NEURL4, CSPP1, FOXO1, FHIP2A, WAC, PPP6R2, CAPRIN1, WWC2, R3HDM1, HUWE1, CD53, ATAD1, TMEM138, NPAS2, STRBP, ATG4B, CCDC50, CCDC90B, ACACB, MAN2B2, WDR7, IKBKB, CLK3, SLC22A3, PAPOLA, SRGAP1, ACTR1B, LIN54, EML1, ACVR1B, FNDC3B, OSBPL5, HMGCS1, PNKP, USP34, ZBTB8B, EIF2S2, ARHGAP10, RPAP2, SNX14, CEP192, ERC1, NUFIP2, AURKB, COCH, RBCK1, LAPTM4A, CSMD2, TBC1D14, STRN, MLLT3, RALB, FNIP1, TXNDC11, METTL17, MYCBP2, SFXN1, LMNB2, DOCK5, ACOT8, SUMF1, FGF14, FUT8, ITCH, POLR1B, SRSF5, HROB, ABAT, TENM3, PTPN14, MAP2K2, COX5A, PLEKHM3, ME1, RPS6KC1, NTRK1, CCNB1, UBE3B, PHC3, PHLPP2, SELL, TFPI, TUBGCP5, FGD4, TLE4, CASTOR2, PDIA3
